Paper: PMC12803801
Gene lists read by software from the paper's tables and supplementary files (Rummagene). Names were converted to human gene symbols, whatever the organism studied; row order is not kept.

Column: mmc1.pdf-0-Unnamed_0; mmc3.pdf-11-Unnamed_0
Genes (9): ANLN, CCDC80, CETN2, GTF2E1, HDAC7, NUP210, PIGK, PSAT1, TMT1A

Column: mmc1.pdf-0-ene; mmc3.pdf-11-ene
Genes (6): CTNNBL1, GTF2E1, IGK, INSR, NLN, SAT1

Column: mmc2.xlsx-NV930-Gene_Symbol
Genes (806): AAR2, AARSD1, ABLIM3, ACAD8, ACBD3, ACIN1, ACOX3, ACSL4, ACTBL2, ACY1, ADAMTSL1, ADD3, ADIRF, AFDN, AFG2A, AGK, AHCYL2, AIDA, AIP, AK1, AK3, AKAP8, AKAP9, AKT1, ALDH3A2, ALDH6A1, AMPD2, AMPH, ANAPC16, ANAPC7, ANKFY1, ANKHD1, ANTXR2, ANXA13, AP1S2, AP2A1, AP2M1, AP3D1, AP4B1, APBB1IP, API5, APLP2, APPL1, AQP1, ARAF, ARF5, ARFGAP2, ARHGAP1, ARHGEF1, ARHGEF40, ARHGEF6, ARL6IP1, ARL6IP4, ARL6IP5, ARL8B, ARMC10, ARPC1B, ARSA, ASPSCR1, ATG16L1, ATG4C, ATG5, ATOX1, ATP11A, ATP5MG, ATP6AP2, ATP6V0C, ATRX, ATXN10, BAG5, BAG6, BASP1, BCAP29, BCAT1, BCAT2, BCL10, BCS1L, BDH2, BID, BIN3, BLMH, BLOC1S6, BLVRA, BOLA2, BSG, BUD31, C12orf57, C1QBP, C1orf198, C6orf120, C8orf82, CACYBP, CADM3, CALCOCO1, CALU, CAND1, CAP2, CAPN1, CAPN5, CARHSP1, CARS1, CARS2, CASP3, CASP6, CAV1, CCDC32, CCDC6, CCT3, CCT4, CD151, CD276, CD59, CD9, CDC123, CDC27, CDC37L1, CDH11, CDK1, CDK2AP1, CDK5RAP1, CDKN1A, CDKN2A, CETN2, CHMP3, CHMP5, CHTF18, CLIC6, CLMP, CLNS1A, CLPP, CLPTM1, CLPX, CLTA, CNN2, CNN3, CNOT12, CNOT2, CNOT3, CNRIP1, COG7, COL18A1, COL1A2, COMMD4, COMT, COPG2, COPS3, COPS7B, COPS9, COQ9, CORO7, COX16, COX4I1, COX6A1, COX6B1, CPM, CPPED1, CPSF1, CPSF7, CRAT, CRK, CSE1L, CSK, CSPG4, CSTF2, CTBP2, CTNNBL1, CTSL, CTTN, CTTNBP2NL, CUL4A, CWC22, CYB5B, CYFIP1, CYLD, CYP51A1, DAP3, DAPK3, DBT, DCBLD2, DCLK3, DCN, DCTN4, DCTPP1, DCUN1D3, DDX20, DDX31, DDX39A, DDX39B, DDX46, DEGS1, DERL2, DESI1, DHX30, DHX38, DKK1, DLD, DMD, DNAJB4, DNAJC11, DNAJC2, DNAJC5, DNM1, DNM1L, DPH5, DPH6, DPP7, DPP9, DPY30, DR1, DRAP1, DTD1, DUSP12, DUT, DYNLT3, EBNA1BP2, ECE1, ECH1, ECHS1, EDC4, EHBP1L1, EHD4, EIF1, EIF1B, EIF2A, EIF2AK4, EIF2B3, EIF2S1, EIF3A, EIF3K, EIF4ENIF1, ELOC, ELP1, ELP6, EMC4, EMILIN1, ENO1, ENPP1, ENY2, EPB41L5, EPHX1, ERAP1, ERCC3, ERCC4, ERGIC1, ERGIC2, ERLIN2, ERMP1, ERP29, ESD, EVA1B, EXOC2, EXOC6B, EXOSC3, EXOSC5, F10, F3, FABP3, FADD, FAM234A, FASTKD4, FBL, FBLN2, FBXO22, FBXO3, FBXO38, FDFT1, FDXR, FECH, FERRY3, FEZ2, FHIP1B, FHIP2A, FKBP15, FKBP5, FLAD1, FLOT1, FMNL3, FOXK1, FRMD6, FTL, FUS, G6PD, GABPB1, GADD45GIP1, GAK, GALNT4, GALT, GAPDH, GAR1, GCLM, GCN1, GCSH, GEMIN5, GFM2, GIT2, GLG1, GLRX, GLS, GLTP, GMDS, GMFB, GMPPB, GNAS, GNPDA1, GNPDA2, GOSR2, GPS1, GPSM1, GRAMD2B, GREM1, GRIPAP1, GRK5, GRWD1, GSTK1, GTF2E1, GTF2H5, GTF2I, GTPBP1, GYPC, H3-3A, HADH, HAT1, HCFC1, HDDC2, HEATR1, HECTD3, HGF, HGH1, HGS, HIGD1A, HIP1R, HK2, HNMT, HNRNPH2, HNRNPR, HP1BP3, HSDL2, HSPB2, HSPBP1, HSPG2, HYPK, IDH3G, IFIT5, IFT25, IL1A, IL6ST, ILK, ILKAP, IMPA1, IMPDH2, INPP1, INPPL1, INSR, INTS1, INTS3, IPO4, IPO5, IPO7, IPO8, IQGAP3, IRF3, ISOC2, ITFG1, ITGA5, ITIH4, IVD, JAK2, JPT1, JUN, KANK2, KCTD12, KIAA2013, KIDINS220, KIF1B, KPNA2, KPNA4, L2HGDH, LACTB, LACTB2, LAMB2, LAMC1, LAMP1, LAMTOR1, LAMTOR2, LARP1, LARP4B, LBR, LCMT1, LEMD3, LGMN, LIMS1, LMF2, LMNB2, LPP, LRPAP1, LSM12, LSM14A, LTBP1, LYPLA1, LYRM4, LZIC, MACROH2A1, MAN1A1, MAN1B1, MAN2A1, MAN2B1, MAPRE2, MAT2A, MCC, MCM3AP, MEAK7, MED25, METAP2, MGMT, MGRN1, MGST3, MICU2, MIEN1, MINPP1, MIX23, MMAA, MME, MRPL14, MRPL24, MRPL55, MRPL58, MRPS35, MSH2, MTCH1, MTMR2, MTRES1, MXRA7, MXRA8, MYCBP, MYG1, MYL6, NAA15, NAA25, NAA50, NAGK, NAGLU, NANS, NAPRT, NARS1, NAV1, NAXD, NBR1, NCEH1, NCKIPSD, NDUFA11, NDUFA9, NDUFAF2, NDUFS1, NDUFV2, NEK1, NEU1, NFKB1, NID1, NID2, NIP7, NIPSNAP3A, NIT1, NMRAL1, NOB1, NOL11, NOL3, NOL6, NOP53, NOP58, NPC1, NPM1, NPM3, NPTN, NR2C2AP, NRAS, NRBP1, NRDC, NSDHL, NT5C2, NUCLEOLIN, NUDCD2, NUDCD3, NUDT1, NUDT12, NUP160, NUP58, NUTF2, OGFOD1, OGT, OLA1, OPTN, ORC3, OS9, PABPC4, PACSIN3, PAFAH1B1, PAIP1, PALM2AKAP2, PAM, PAXBP1, PCCB, PDIA4, PEDS1, PEF1, PEPD, PEX14, PFDN2, PFDN5, PIEZO1, PIGS, PITHD1, PKM, PKN1, PLAA, PLPBP, PLPP1, PLRG1, POFUT2, POGLUT3, POLA2, POLD2, POLDIP2, POLR2C, POLR3D, POLR3H, POMK, PPA2, PPCS, PPIF, PPIL4, PPM1F, PPP1R21, PPP2R1A, PPP2R5D, PPTC7, PREPL, PRG4, PRKAA1, PRKAB2, PRKAG1, PRKCH, PRKDC, PRKG1, PRKRA, PRMT7, PRPF3, PSAP, PSAT1, PSIP1, PSMA1, PSMA5, PSMB10, PSMB2, PSMD9, PSME3, PSMF1, PTGR2, PTMA, PTPN23, PTPRK, PTRH2, PTRHD1, PUDP, RAB11A, RAB22A, RAB2B, RAB3D, RAB3GAP2, RAB4B, RAB9A, RAD21, RAI14, RALA, RALBP1, RANBP1, RANBP3, RASA1, RASSF2, RAVER1, RBM14, RBM15, RELA, RER1, RETSAT, RGS10, RHBDD1, RHOA, RNASEL, RNF149, RNF25, RNPEP, RPA3, RPF2, RPL13A, RPL18A, RPL23, RPL24, RPL7, RPL8, RPN2, RPS2, RPS28, RRM1, RSF1, RSL24D1, RTN1, RTN3, RTRAF, S100A10, S100A16, S100A6, SAAL1, SAR1B, SASH1, SCAMP2, SCCPDH, SCLY, SCOC, SCRIB, SCRN3, SDHB, SEC14L2, SEC23B, SEC61A1, SECISBP2L, SELENOF, SET, SF3B5, SKIC2, SKP1, SLAIN2, SLC25A1, SLC25A13, SLC25A3, SLC25A4, SLC27A1, SLC2A1, SLC30A7, SLC38A2, SLC39A11, SLC3A2, SLC44A1, SMAD5, SMAP1, SMARCA4, SMARCC1, SMNDC1, SMS, SMYD3, SNAPIN, SNRPD3, SNX21, SNX3, SNX30, SNX33, SORT1, SP1, SPAG7, SPARC, SPATA18, SPATS2, SPON1, SQOR, SRC, SRGAP1, SRPRA, SRSF5, SRSF7, SSR3, SSU72, STARD4, STAT2, STK10, STK3, STK39, STS, STX4, STX8, SUB1, SUCLG1, SUPT6H, SYNJ2, SYNJ2BP, SZRD1, TALDO1, TAOK1, TAOK3, TARS1, TBC1D17, TBC1D2B, TBC1D8B, TBCD, TBCE, TBL1XR1, TCAF2, TELO2, TERF2IP, TF, TFAM, TFG, TFIP11, TGM2, THADA, THBD, THBS1, THOC3, THRAP3, THUMPD3, TIA1, TIAL1, TIMM8B, TIMM9, TJP2, TKFC, TMED3, TMED4, TMED5, TMED9, TMEM109, TMEM87B, TMLHE, TMSB10, TMT1A, TMX1, TNC, TNFAIP2, TNFRSF10B, TNS2, TOM1, TOMM6, TOMM70, TOR1AIP1, TOR1B, TPM2, TPM3, TPP1, TRA2B, TRAP1, TRAPPC9, TRIM16, TRIM25, TRIOBP, TRIP12, TRPM4, TSC22D4, TSFM, TSPAN4, TSPO, TTLL12, TUBB4B, TWSG1, TXNDC9, TXNL1, TXNL4A, U2AF2, UBA7, UBE2K, UBE2V1, UBE3A, UBE3C, UBR4, UCHL3, UCHL5, UFC1, UFL1, UFM1, UNC45A, UQCRB, UQCRFS1, URM1, USP13, USP14, USP34, USP39, UTP14A, UTP15, UTP4, UTP6, VCPIP1, VCPKMT, VDAC1, VHL, VIM, VIPAS39, VPS33B, VPS52, VRK1, WARS2, WASHC2C, WASHC3, WASHC4, WASHC5, WDR26, WDR74, WDR77, WHR1, XPO1, XPO5, XTBD1, XXYLT1, YARS1, YBX1, YIF1B, ZC3HC1, ZNF326, ZNRD2
